Paper: PMC12343653
Gene lists read by software from the paper's tables and supplementary files (Rummagene). Names were converted to human gene symbols, whatever the organism studied; row order is not kept.

Column: fcell-13-1620097.nxml-TABLE_1-E3_ligase
Genes (15): COP1, FBXO9, FBXW7, HERC4, HUWE1, IL17RB, MDM2, NEDD4, NEDD4L, RBX1, RCHY1, SKP2, TRIM21, TRIM33, WWP2
